Paper: PMC7528462
Gene lists read by software from the paper's tables and supplementary files (Rummagene). Names were converted to human gene symbols, whatever the organism studied; row order is not kept.

Column: 12863_2020_920_MOESM7_ESM.xlsx-FPD_GO_CC-Unnamed_7
Caption: are shown in Fig. 2. The complete clusterProfiler output is summarized in Additional File **7**  Additional file 7. Results of the gene set enrichment analysis of genes affected by variants (−log10(p) > 5) from the GWAS meta-analyses with the traits FPD and pEFP with clusterProfiler
Genes (5): HACE1, LPP, LSAMP, SH3GL3, TBPL1

Column: 12863_2020_Article_920.nxml--Symbol
Caption: 5 the traits FPD and pEFP datasets have 16 affected genes in common (Table **3**)  Common genes from the genome wide associations studies meta-analyses that are affected by variants with a -log10(p) > 5 for the phenotypes ‘feather pecks delivered’ (FPD) and the ‘posterior probability of a hen to belong to the extreme feather pecking subgroup’ (pEFP)COILDGKEKIAA1211LLMINALOC101750426LOC101752088LOC107053158LPPNRBP1PITPNC1RUFY3SCPEP1SH3GL3SPATS2LTSGA10UTP3
Genes (12): COIL, CRACDL, DGKE, LPP, NRBP1, PITPNC1, RUFY3, SCPEP1, SH3GL3, SPATS2L, TSGA10, UTP3

Column: 12863_2020_920_MOESM6_ESM.xlsx-VEP_FPD_meta-analysis-Unnamed_18
Caption: variants were found in the meta-analysis of the two pEFP datasets (Fig. 1b), although 1**6**  Additional file 6. Results of the VEP of genes affected by variants (−log10(p) > 5) from the GWAS and meta-analyses with the traits FPD and pEFP
Genes (106): AGBL4, ANTXRL, AOAH, ARHGAP39, ATG7, ATP8A2, AVL9, CEP128, CEP85L, COIL, CPT1A, CRACDL, DAB2IP, DALRD3, DGKB, DGKE, DIAPH3, DIP2C, DLK2, DOK6, ECT2, EEPD1, ELAVL4, ELMO1, EXOC7, FAT3, FAT4, FGF18, FGGY, FRYL, GABPA, GAL, GBP7, GCLC, GPD2, HELZ, HERC4, IGF2, INPP4B, IRF4, ISLR, ITPR1, KBTBD2, KCNK13, KCNMB2, KNDC1, LAMTOR5, LMO7, LPP, LRP1B, LSAMP, MGAT4A, MLH1, MSANTD3, MTMR7, NDUFAF3, NECTIN1, NRBP1, NUDCD3, OTUD7A, PARD3B, PDE10A, PEX5L, PHEX, PIM1, PITPNC1, PLEKHF1, PPP6R3, PROK1, QTMAN, RALY, RDH12, REPS2, RPS6KA2, RUFY3, S1PR2, SCAI, SCPEP1, SDAD1, SEL1L, SETD7, SH3GL3, SLC16A4, SLC2A12, SMAD1, SNX14, SPATS2L, ST6GALNAC5, STRA6, SYDE2, TAOK1, TBPL1, TDP1, TESMIN, TSGA10, TSHZ3, UBE2E2, UNC50, URI1, UTP3, VSTM2B, VTI1B, WDR6, ZEB2, ZFHX3, ZFYVE26

Column: 12863_2020_920_MOESM6_ESM.xlsx-VEP_FPD_meta-analysis-Unnamed_23
Genes (126): AADAC, AGBL4, ALG2, ANXA8, AOAH, ARHGAP39, ARL4A, ARL8B, ATG7, ATP8A2, BRD1, CEP128, CEP162, CEP85L, CPNE4, CRACDL, DAB2IP, DALRD3, DIAPH2, DIAPH3, DLK2, DOK2, DOK6, ECT2, ELAVL4, ETV1, EXOC7, FAT3, FAT4, FGF18, FGFBP1, FGGY, FRYL, GABPA, GAL, GCLC, GPD2, GREM2, GRSF1, HACE1, HELZ, HERC4, IGF2, INPP4B, IRF4, ITPR1, KBTBD2, KCND2, KCNH8, KCNK13, KCNMB2, KCTD18, KLF13, KLHL29, KNDC1, LMO7, LPP, LSAMP, LTBP1, LXN, MATCAP2, MCOLN3, MICALL2, MLH1, MMAA, MPP3, MSANTD3, MTMR7, NDUFAF3, NECTIN1, NME8, NRBP1, NRP2, NUDT6, PCGF5, PDE10A, PEX5L, PHEX, PIM1, PITPNC1, PLCG2, PLEKHF1, PPP6R3, QTMAN, RAB11FIP2, RBFOX1, RDH12, REPS2, RPS12, RPS6KA2, RUFY3, S1PR2, SCAI, SCPEP1, SDAD1, SEL1L, SFMBT2, SH3GL3, SLC16A4, SNX14, SPATS2L, SPOPL, ST6GALNAC5, STIM2, STK31, STRA6, SULT1E1, TAOK1, TBPL1, TESMIN, TMEM168, TNNT3, TP63, TSHZ3, UBE2E2, UNC50, URI1, UTP3, VSTM2B, VWC2, ZEB2, ZFAT, ZFHX3, ZFYVE26, ZMYND11, ZPLD1

Column: 12863_2020_920_MOESM6_ESM.xlsx-VEP_FPD_F2-Unnamed_18
Genes (95): AGBL4, ANTXRL, ARHGAP15, ARHGAP39, ATG7, ATP8A2, AVL9, CADM2, CCSER1, CEP85L, CHCHD3, DAB2IP, DALRD3, DIAPH3, DIP2C, DLK2, DOK6, ECT2, EEPD1, ELAVL4, ENTPD1, EXOC7, FAT3, FGF18, FRYL, GABPA, GABRB2, GCLC, GLRA2, GPD2, GPHN, HELZ, HERC4, IFT56, INPP4B, IRF4, ISLR, ITPR1, KBTBD2, KCNMB2, KLB, KNDC1, LRP1B, LRRC4C, LSAMP, MID1, MLH1, MRPL13, MSANTD3, MSI2, MTMR7, NDUFAF3, NRBP1, NUDCD3, OSBP2, OTUD7A, PARD3B, PEX5L, PHEX, PICALM, PLEKHF1, QTMAN, RAB11FIP2, RALY, RDH12, REPS2, RFC1, RUFY3, S1PR2, SCAI, SDAD1, SETD7, SH3GL3, SLAIN1, SMAD1, SNX14, SPATS2L, SRC, ST3GAL6, ST6GALNAC5, STK11, STRA6, SYDE2, TAOK1, TCFL5, TFPI, TTC29, UBLCP1, URI1, UTP3, VSTM2B, VTI1B, ZEB2, ZFHX3, ZFYVE26

Column: 12863_2020_920_MOESM6_ESM.xlsx-VEP_FPD_F2-Unnamed_22
Genes (128): ADAMTS18, ADAMTS9, AGBL4, ALG2, ANXA8, ARHGAP15, ARHGAP39, ARL4A, ARL8B, ARPP21, ATG7, ATP8A2, BOD1L1, BRD1, CADM2, CCSER1, CEP162, CEP85L, COLEC11, DAB2IP, DIAPH2, DIAPH3, DLK2, DOK2, DOK6, ECT2, ELAVL4, ENTPD1, EXOC7, FANCB, FAT3, FGF18, FGFBP1, FRYL, GABPA, GABRB2, GCLC, GLRA2, GPD2, GPHN, GREM2, GRSF1, HELZ, HERC4, INPP4B, IRF4, ITPR1, KBTBD2, KCND2, KCNMB2, KCTD18, KLF13, KLHL29, KNDC1, LRRC4C, LSAMP, LTBP1, MATCAP2, MCOLN3, MICALL2, MID1, MLH1, MMAA, MPP3, MRPL13, MRPL53, MRPS23, MSANTD3, MTMR7, NDUFAF3, NME8, NRBP1, NRP2, NUDT6, PCDH19, PCDH7, PCDH8, PCGF5, PEX5L, PHEX, PICALM, PLCG2, PLEKHF1, POU4F2, PRLHR, QTMAN, RAB11FIP2, RAPGEF4, RAPH1, RBFOX1, RDH12, REPS2, RFC1, RPS12, RUFY3, S1PR2, SCAI, SFMBT2, SH3GL3, SLA, SLAIN1, SNX14, SPATS2L, SPOPL, SRC, ST3GAL6, ST6GALNAC5, STIM2, STK11, STRA6, SULT1E1, TAOK1, TCFL5, TFPI, TM2D1, TMEM168, UBLCP1, UBN2, URI1, UTP3, VSTM2B, VWC2, ZEB2, ZFAT, ZFHX3, ZFYVE26, ZMYND11, ZPLD1

Column: 12863_2020_920_MOESM6_ESM.xlsx-VEP_FPD_HS-Unnamed_18
Genes (43): AOAH, ARVCF, CAMKK1, CASP9, COMT, CPT1A, CUX1, DERL2, EFHD2, ELMO1, EPHB2, FGGY, FHAD1, GAL, HM13, IGF2, INS-IGF2, KCNH8, LAMB3, LAMTOR5, LGR6, LHFPL5, MAPK14, NECAP2, NECTIN1, NR1D2, PIM1, PITPNC1, POU2AF1, PPP6R3, PROK1, RHBDL3, RHOT1, SEPTIN9, SKI, SLC16A4, SZRD1, TBC1D22B, TESMIN, TNRC6C, UBE2E2, ZC3H11A, ZDHHC8

Column: 12863_2020_920_MOESM6_ESM.xlsx-VEP_FPD_HS-Unnamed_23
Genes (42): AOAH, ARL4A, AUTS2, COMT, CPNE4, CROCC, CTTNBP2NL, DERL2, EEPD1, EFHD2, EPHB2, FGGY, GAL, HM13, IGF2, KCNH8, LAMB3, LGR6, LHFPL5, MAPK13, MAPK14, NECTIN1, NR1D2, OPCML, PIM1, PITPNC1, PPP6R3, RHBDL3, SATB1, SEPTIN9, SH2B2, SKI, SLC16A4, SLC45A3, TBC1D22B, TESMIN, TNRC6C, UBE2E2, WFIKKN2, ZC3H11A, ZDHHC8, ZNF207

Column: 12863_2020_920_MOESM6_ESM.xlsx-VEP_pEFP_meta-analysis-Unnamed_18
Genes (32): AFAP1L2, AFF3, ARRDC1, ASTN2, ATXN1, CDH13, COIL, CRACDL, DGKE, GABRB2, GRAMD1B, KLHL36, LPP, MAP2, MAPK10, MCTP2, MYO3A, NIPA1, NRBP1, NRG2, PAPPA, PITPNC1, RUFY3, SCPEP1, SH3D19, SH3GL3, SHTN1, SIL1, SPATS2L, TACC2, TSGA10, UTP3

Column: 12863_2020_920_MOESM6_ESM.xlsx-VEP_pEFP_meta-analysis-Unnamed_22
Genes (36): AFAP1L2, AFF3, ANKRD50, CDH13, COIL, CRACDL, DCTD, EPHA6, GABRB2, GAD2, GMPR, GRAMD1B, KCNG4, KCTD18, KLHL36, LPP, MAPK10, MCTP2, MICALL2, NEDD1, NIPA1, NIPA2, NRBP1, NRG2, PGM3, PITPNC1, RUFY3, SH3D19, SHTN1, SIL1, TACC2, TCHH, TMEM182, TP63, TRIM32, UNC80

Column: 12863_2020_920_MOESM6_ESM.xlsx-VEP_pEFP_F2-Unnamed_18
Genes (33): ASTN2, CACNA2D1, CAMK2D, CDH13, CTBP1, EFCC1, FBXW8, GABRB2, GLIPR2, GNAI1, GNPTAB, GPKOW, GRAMD1B, KLHL36, MAGI2, MAPK10, MCTP2, MYO3A, NRBP1, PAPPA, PCNX2, PDE1C, PIP5K1C, PRPF6, RNFT2, RUFY3, SH3D19, SH3GL3, SPATS2L, TACC2, USP10, UTP3, WNT9B

Column: 12863_2020_920_MOESM6_ESM.xlsx-VEP_pEFP_F2-Unnamed_22
Genes (42): ATP10B, C1QTNF7, CACNA2D1, CAMK2D, CD36, CDH13, CTBP1, CYRIA, DCTD, EPHA6, FBXW8, GABRB2, GABRG2, GAD2, GLIPR2, GNAI1, GRAMD1B, HDAC9, KCNG4, KCTD18, KLHL36, KYNU, MAGI2, MAP10, MAPK10, MCTP2, MICALL2, NEDD1, NRBP1, PDE1C, PGM3, PIP5K1C, PRPF6, RASSF8, RUFY3, SH2D4B, SH3D19, SYCP3, TACC2, TRIM32, USP10, WNT9B

Column: 12863_2020_920_MOESM5_ESM.xlsx-FPD-Genes_concordant_and_discordant_between_the_GWAS_and_meta-analyses_with_the_trait_FPD
Caption: After performing a meta-analysis of the two FPD data sets, we identified 1**5**  Additional file 5. List of genes concordant and discordant between the GWAS and meta-analyses with the traits FPD and pEFP
Genes (44): ALG2, ATG7, BRD1, CEP162, DIAPH2, DOK2, ELAVL4, EXOC7, FGF18, FGFBP1, GABPA, GREM2, GRSF1, IRF4, ITPR1, KCND2, KCTD18, KLHL29, LSAMP, MMAA, MPP3, NDUFAF3, NME8, NRBP1, NUDT6, PCGF5, PHEX, PLCG2, QTMAN, RAB11FIP2, REPS2, SFMBT2, SH3GL3, SNX14, SPATS2L, STIM2, STRA6, SULT1E1, TMEM168, UTP3, VWC2, ZEB2, ZFAT, ZPLD1

Column: 12863_2020_920_MOESM5_ESM.xlsx-FPD-Unnamed_1
Genes (17): AOAH, CPT1A, EEPD1, ELMO1, FGGY, GAL, IGF2, KCNH8, LAMTOR5, NECTIN1, PIM1, PITPNC1, PPP6R3, PROK1, SLC16A4, TESMIN, UBE2E2

Column: 12863_2020_920_MOESM5_ESM.xlsx-FPD-Unnamed_2
Genes (76): AADAC, AGBL4, ANTXRL, ARHGAP39, ATP8A2, AVL9, CEP128, CEP85L, COIL, CRACDL, DAB2IP, DALRD3, DGKB, DGKE, DIAPH3, DIP2C, DLK2, DOK6, ECT2, FAT3, FAT4, FRYL, GBP7, GCLC, GPD2, HACE1, HELZ, HERC4, INPP4B, ISLR, KBTBD2, KCNK13, KCNMB2, KNDC1, LMO7, LPP, LRP1B, LXN, MGAT4A, MLH1, MSANTD3, MTMR7, NUDCD3, OTUD7A, PARD3B, PDE10A, PEX5L, PLEKHF1, RALY, RDH12, RPS6KA2, RUFY3, S1PR2, SCAI, SCPEP1, SDAD1, SEL1L, SETD7, SLC2A12, SMAD1, ST6GALNAC5, STK31, SYDE2, TAOK1, TBPL1, TDP1, TP63, TSGA10, TSHZ3, UNC50, URI1, VSTM2B, VTI1B, WDR6, ZFHX3, ZFYVE26

Column: 12863_2020_920_MOESM5_ESM.xlsx-FPD-Unnamed_3
Genes (25): ADAMTS18, ARHGAP15, ARPP21, BOD1L1, COLEC11, GABRB2, GPHN, MID1, MRPL13, MRPL53, PCDH19, PCDH7, PCDH8, PRLHR, RAPGEF4, RAPH1, RFC1, SLA, SLAIN1, SRC, ST3GAL6, STK11, TCFL5, TM2D1, UBLCP1

Column: 12863_2020_920_MOESM5_ESM.xlsx-FPD-Unnamed_4
Genes (34): ARVCF, AUTS2, CAMKK1, CASP9, COMT, CROCC, CTTNBP2NL, CUX1, DERL2, EFHD2, EPHB2, FHAD1, HM13, INS-IGF2, LAMB3, LGR6, LHFPL5, MAPK14, NECAP2, NR1D2, OPCML, POU2AF1, RHBDL3, RHOT1, SATB1, SEPTIN9, SH2B2, SKI, SLC45A3, SZRD1, TBC1D22B, TNRC6C, ZC3H11A, ZDHHC8

Column: 12863_2020_920_MOESM5_ESM.xlsx-pEFP-Genes_concordant_and_discordant_between_the_GWAS_and_meta-analyses_with_the_trait_pEFP
Genes (21): ASTN2, CDH13, DCTD, EPHA6, GABRB2, GRAMD1B, KCNG4, KCTD18, KLHL36, MAPK10, MCTP2, MYO3A, NRBP1, PAPPA, PGM3, RUFY3, SH3D19, SH3GL3, SPATS2L, TACC2, UTP3

Column: 12863_2020_920_MOESM5_ESM.xlsx-pEFP-Unnamed_2
Genes (19): AFAP1L2, AFF3, ANKRD50, ATXN1, COIL, CRACDL, DGKE, LPP, MAP2, NIPA1, NRG2, PITPNC1, SCPEP1, SHTN1, SIL1, TCHH, TMEM182, TP63, TSGA10

Column: 12863_2020_920_MOESM5_ESM.xlsx-pEFP-Unnamed_3
Genes (26): ATP10B, C1QTNF7, CACNA2D1, CAMK2D, CD36, CTBP1, CYRIA, EFCC1, FBXW8, GABRG2, GLIPR2, GNAI1, GNPTAB, GPKOW, HDAC9, KYNU, MAGI2, PCNX2, PDE1C, PIP5K1C, PRPF6, RNFT2, SH2D4B, TRIM32, USP10, WNT9B
